Paper: PMC9797767
Gene lists read by software from the paper's tables and supplementary files (Rummagene). Names were converted to human gene symbols, whatever the organism studied; row order is not kept.

Column: CTM2-13-e1149-s008.docx-4-Description
Caption: blasticidin S (1 μg/ml). Detailed descriptions of siRNAs and sgRNAs are shown in Table **S1**  Supporting Information  Click here for additional data file
Genes (31): ARF5, ATP5MG, BAX, CBX3, CNIH4, COPZ1, ELOB, HINT1, HPRT1, HYPK, IFT25, PDCD5, PHF5A, PIN1, PSMD9, PTGES, PTMS, RAB10, RAB13, RHOC, SNRPD1, SNRPD2, SPC24, SRP19, TIMM13, TP53, UBE2N, UFM1, UQCRB, UQCRH, VBP1

Column: CTM2-13-e1149-s008.docx-5-Gene_ID; CTM2-13-e1149-s008.docx-5-Gene_Name
Caption: blasticidin S (1 μg/ml). Detailed descriptions of siRNAs and sgRNAs are shown in Table **S1**  Supporting Information  Click here for additional data file
Genes (73): ACOT2, ACVR1B, ANKRD12, AP5M1, APOL1, ARF1, ARMC7, ARMCX5, ATP9A, BCL2L11, C18orf32, CANT1, CDIPT, CLDN12, CNOT9, CPT1B, DAZAP2, DUSP3, FAM219B, FGF11, GABARAPL1, GEN1, GOLGA7B, GPATCH2L, GRPEL2, GSTCD, HSD17B12, ID2, IER2, IRF9, LRRC75B, MAP1S, MAPK14, MPZL1, MRFAP1, MRPL30, MRPL49, MYC, NFE2L2, NIP7, NPIPB15, PAICS, PARPBP, PFN2, PLEKHA2, QTRT2, RAD54L2, RAPH1, RBM38, RNF4, SCARB2, SERPINH1, SETMAR, SLC25A43, SLC6A6, SLC71A1, TEX9, TIMM8B, TMEM79, TMEM9B, TOMM6, TP63, TRAPPC5, TSPAN14, VAMP5, VPS72, WFS1, XIAP, ZFP1, ZNF296, ZNF581, ZNF672, ZNF791
